Gene lists read by software from the paper's tables and supplementary files (Rummagene). Names were converted to human gene symbols, whatever the organism studied; row order is not kept.

Genes (13): CLDN14, DSCAM, COL6A1, KCNE1, PRDM15, APP, TIAM1, BACE2, C2CD2, RIPPLY3, COL6A2, TTC3, RUNX1
Column: 11568_2010_Article_9144.nxml--Genes
Caption: regions that could potentially impact variable phenotypes of trisomy 21 are listed in Table **3**  Selection of potentially interesting CNV loci on chromosome 21 that may affect phenotypic variability in trisomy 21APPNoTIAM1RUNX1CLDN14KCNE1DSCR6TTC3DSCAMBACE2PRDM15C2CD2COL6A1COL6A2

Paper: PMC3051043
